Paper: PMC9745499
Source: Rummagene, which extracts columns of genes from supplementary tables. Genes are given as human symbols even where the study used another organism, and not in the table's order.

Column: JCSM-13-2669-s001.docx-0-Protein
Caption: anthropometric data, gender, age, clinical outcome and comorbidities is presented in Table 1 and **Materials and Methods**  Figure S1. Clustered expression patterns of DEGs from the neuro‐ICU patients versus healthy control: Time‐course series in the sevel neuro‐ICU patients from whom muscle samples were collected at six time‐points during the 12‐day period. Membership varying from green to red color indicates the degree of genes suitable to the cluster. Figure S2. Comparision of enriched GObp terms among 5 clusters: The top 10 GObp terms of each clusters were selected for comparision and demonstration. Terms are ranked by ‐log (FDR). Dot size represents the number of DEGs invovled in each term. Figure S3. Heatmap of DEGs invovled in enriched GObp terms related to proteolysis. DEGs of “Macroautophagy” from Cluster 2.1 (a) and Cluster 2.2 (b); (c) DEGs of “Protein polyubiquitination” from Cluster 2.2; (d) DEGs of “Regulation of protein ubiquitination” from Cluster 2.2. Figure S4. Comparison of enriched KEGG terms among 5 clusters: The top GObp terms with FDR < 0.1 of each clusters were selected for comparision and demonstration. Terms are ranked by ‐log (FDR). Dot size represents the number of DEGs invovled in each term. Figure S5. Heatmap of DEGs invovled in enriched KEGG terms related to proteolysis. DEGs of “Lysosome” from Cluster 2.1 (a) and Cluster 4 (b); (c) DEGs of “Proteasome” from Cluster 2.2; (d) DEGs of “Apoptosis” from Cluster 2.2. Figure S6. KEGG graph of “Lysosome” with DEGs from both Cluster 2.1 (left half) and Cluster 4 (right half) (D5 vs healthy control). Figure S7. KEGG graph of “Proteasome” with DEGs from Cluster 2.2 (D3 vs healthy control). Figure S8. Topmost correlated DEPs with myosin/actin ratio. Figure S9. Knee‐extensor muscle maximum torque. Maximum torque measured three times within 12 months after hospital discharge at a slow (30 deg./s, solid line) and a faster (180 deg./s, broken line) speed of movement in a male (open circles) and female (filled circles) patient. Table S1. Fold change of 28 DEPs at the six different timepoints  Click here for additional data file
Genes (25): ADA, AXIN1, CASP8, CCL11, CCL25, CCL28, CD244, CD274, CD40, CX3CL1, CXCL1, CXCL5, EIF4EBP1, FGF19, GDNF, IL10RA, IL17A, IL18R1, LIFR, MMP1, SIRT2, STAMBP, TGFB1, TNFSF10, TNFSF11
